Paper: PMC8521312
Source: Rummagene, which extracts columns of genes from supplementary tables. Genes are given as human symbols even where the study used another organism, and not in the table's order.

Column: EMBJ-40-e107158-s006.xlsx-Filtered_by_SAINTexpress-PROTID
Caption: et al, 2014, and a total of 352 candidate interacting proteins were identified (Table **EV1**)  Table EV1  Click here for additional data file
Genes (340): DCTN1, CCDC6, SEC31A, STRN4, AVIL, MYO1B, COPE, AEBP1, PABPC1, HERC1, DYNC1LI2, GATD1, ZZEF1, DARS1, CTTNBP2NL, PSMD12, USP24, PSMA6, HDAC6, LRRFIP1, ARHGEF10L, PSMD3, MYH14, NEK1, PACSIN1, CAPZA2, FAF1, MAP1B, CDR2L, ARHGEF7, ACTR1B, ALDH1L1, PLAA, DYNC1I1, KIF13A, SRGAP2, NMI, PRPH, UBXN1, KLC2, EML2, PSMD13, PPP1CC, SYNCRIP, CAPZA1, PSMD4, RARS1, PSMD7, HNRNPR, CASK, CAPRIN1, RNF14, PSMD6, PIK3R4, MPDZ, MPRIP, PIK3C3, TSLIG3B, PSMB3, TLN2, CADPS, SKP1, CAMK2D, HNRNPLL, ARHGEF11, CIAO2B, SPTBN1, OGDH, IFI35, DST, KPNA6, ARHGEF10, EML4, USP7, BABAM1, VPS35, EIF3L, PPP6R2, AIMP2, KLC1, LIMCH1, MYO6, CORO1B, CALCOCO1, ABRAXAS2, ACTN2, SPTB, VCPIP1, USP47, COPS6, PEX5, FILIP1, SPAG9, MAP1A, NRDC, NECAB1, POLR2A, OLA1, ARIH1, PPP1R9A, CCT7, ARHGEF6, PSMB1, FKBP15, PSMB2, VPS26B, PSMA4, PURB, KPNA1, ARCN1, HECTD3, DDHD1, LARS1, AFTPH, PSMC1, APBA1, RPLP2, CAD, PSMD14, PSMB5, PDIA6, DNAJA1, KIFAP3, MYH11, COPG1, NCKAP1, MYO18A, CSDE1, PSMC6, ACTR3, SASH1, MTREX, HIP1, FSD1L, STRN3, VCP, INF2, STRAP, ATE1, YAP1, MAP3K4, CCT6A, KANK4, VPS26A, PRMT5, LANCL2, CAMK2G, LMTK1, PRUNE2, USP4, CTNNB1, PPP1CA, UTRN, GPS1, SART3, KIF5A, ROCK2, COPB2, MAPRE2, TMOD1, COPS5, STIP1, VPS51, PPP6R3, USO1, MOB4, GSN, PSMA2, DLG1, ASPSCR1, CTNND1, DCLK1, HEATR5A, COL15A1, RELA, EIF4G3, KIF1C, CERT1, PSMD1, DYNC1I2, PSMC3, HECTD1, PPFIA3, MYL9, DCTN3, PSMC2, PSMD2, SPTAN1, PSMA3, ANK2, KIF5B, CTNNA2, MYOC, SYNRG, BABAM2, COPS2, PSMA1, UBE4B, POLR2B, IARS1, KIF3B, GFPT2, DYNC1H1, PACS2, DYNLRB1, PPP1R9B, ZC2HC1A, RPTOR, STK25, HTT, UBASH3B, MAPRE1, ERC1, WASHC5, PSMC4, PSMB4, GAK, RAB3GAP1, PPP6R1, STRIP1, HNRNPK, GYS1, BAG5, KPNA4, SPTBN2, ZNRD2, SRGAP3, USP15, BIRC6, UBR3, ACTR1A, CTDP1, UBR4, GAPVD1, NFKB2, PPFIBP1, HEATR5B, ACTR10, FAM120A, MYH9, CTNNA3, MYH10, PPP1CB, CAMK2A, EPRS1, NISCH, LPIN1, PHACTR2, HSP90B1, TRIM36, EML1, NES, DMXL2, GPHN, TCP1, EML3, MAPRE3, COPB1, CTNNA1, PSMD11, CNOT12, GIT1, KIF5C, ANKFY1, LTBP4, PPP1R12A, SH3GL1, LRRFIP2, SEC24B, KBTBD3, CSPG4, COPG2, AAK1, UGGT1, DDB1, HUWE1, KARS1, PDCD10, PPP6C, DCTN2, PPM1E, ANKRD44, MAP4, WDR81, PSMA7, ABI1, MAPK8IP3, BLTP3B, HNRNPDL, IQGAP2, STRN, SRPK2, MMS19, RAB3GAP2, DCTN4, AIMP1, COPS7A, STRIP2, NFKB1, CTTNBP2, DYNC1LI1, ANK3, CTPS2, NEK9, BRCC3, CDC42BPA, PSMC5, ADRM1, ACTN4, DNAJA2, ATG2B, EPS15, WASHC4, KPNA3, HNRNPL, PRKCI, COL14A1, DBNL, DDX1, PSMB7, KIF21A, USP25, PDCD2, CDC16, NOL3, XRCC5, KIF3A, OSBPL3, AP3B2, LAMB2, STK24, DLST, COPA, HNRNPA3, KIF13B, PTPN11, ACTN1, HSPD1, CAMK2B, FLII
